Gene lists read by software from the paper's tables and supplementary files (Rummagene). Names were converted to human gene symbols, whatever the organism studied; row order is not kept.

Genes (174): AFF4 ALK APEX1 ASXL1 ATM ATR ATRX B2M BAP1 BARD1 BCL11A BCL7A BCL9 BCOR BCR BIRC3 BIVM-ERCC5 BLM BMPR1A BRCA1 BRCA2 CANX CARS1 CASP8 CBL CBLB CBLC CD93 CDC73 CDH6 CDK6 CELSR1 CHD4 CIC CLIP1 CLTC CMPK1 CNTRL COQ3 CTCF DCLRE1A DCTN1 DDX10 DDX5 DDX6 DNAJB1 DROSHA ECT2L EIF2B3 EME1 EML4 ERBB3 ERC1 ERCC4 EXT2 FANCA FANCI FANCM FAT4 FBXW7 FGFR3 FLT3 FNBP1 FUBP1 GNAS GOPC GPHN GPR141 GRM3 HAUS7 HIP1 HOOK3 HSP90AA1 HSP90AB1 IL16 JAK1 JUN KAT6B KCNA1 KDM5C KDM6A KEAP1 KMT2C KMT2D KNL1 KTN1 LRIG3 MALT1 MAP2K4 MAP2K7 MDM4 ME2 MECOM MEN1 MLF1 MLLT1 MN1 MSH4 MSI2 MYH9 NDRG1 NF1 NOTCH1 NOTCH2 NPBWR2 NRG1 NSD2 NTRK1 OR2G6 OR5H14 PARP1 PCDH15 PCDHB7 PDGFRA PICALM PIK3CA PIK3CG PIK3R1 PLAGL2 PLCG1 PMS1 PMS2 POLE PPP2R2A PRKAR1A PROKR1 PRX PTCH1 PTEN PTPN11 RABEP1 RAD21 RAD50 RB1 RBM10 RECQL4 REV3L RNF213 ROS1 RRM2B SEC14L3 SETBP1 SLC35E3 SMAD2 SMARCA4 SMARCB1 SMO SND1 SOX2 SPECC1 SRGAP3 STAG2 STAT3 STAT6 STK11 TBC1D9 TCF7L2 TERT TFE3 TFRC THRAP3 TNFAIP3 TP53 TPR TRIOBP TRIP11 TRRAP UBR5 USP8 WT1 ZBTB16 ZCCHC8 ZFHX3 ZNF331
Column: CAM4-12-5846-s002.xlsx-Sheet1-Unnamed_1
Caption: time, and availability of biopsies, we also performed panel sequencing on all samples (Table **S3**)  Table S3  Click here for additional data file

Paper: PMC10028167
